Paper: PMC12389567
Source: Rummagene, which extracts columns of genes from supplementary tables. Genes are given as human symbols even where the study used another organism, and not in the table's order.

Column: plants-14-02527.nxml-Table_1-Gen; plants-14-02527.nxml-Table_2-Gen; plants-14-02527.nxml-Table_3-Gen
Genes (8): ATP5PF, F10, F2, F3, F5, F7, F8, F9
